Paper: PMC3162030
Source: Rummagene, which extracts columns of genes from supplementary tables. Genes are given as human symbols even where the study used another organism, and not in the table's order.

Column: pone.0024153.s001.xls-Supplemental_Table_1-Unnamed_13
Caption: on the coding strand but entirely within intronic regions of genes (Table 1 and **Table S1**)  Annotation of Differentially Expressed Probe Sets in Crebbp +/− vs WT HSCs. Detailed Excel table of differentially expressed probe sets including EST support for intronic sequences and expression levels for mutant and WT HSCs.(XLS)  Click here for additional data file
Genes (147): ABCC5, ABCD3, ABCE1, ACAP1, AEBP2, AFG2A, AHCTF1, AKAP13, ANGPT1, ARFGEF2, ARID1B, ARID4B, ARIH2, ATP11B, BIRC6, CACNB2, CAPRIN1, CAPZA1, CBX5, CCND2, CCND3, CCR9, CDK17, CLASRP, COL4A2, CRYL1, CSNK1D, CSNK2A2, DBP, DCAF12, DDHD2, DENND2D, DEPDC5, DGCR8, DHX40, DNMT3B, DOCK2, DOCK8, DTL, DTYMK, ELOVL6, EPC1, EPS15L1, FECH, FUBP1, GDI2, GDPD1, GLMN, GPCPD1, GPHN, GPT2, GSN, HEATR1, HELZ, IGF1R, IGF2, IMMP2L, IMPACT, JMJD1C, KDM6A, KLF13, KLF6, LNPEP, LRRC8D, LYPLAL1, MACF1, MAN1A2, MAP2K6, MAPK6, MBD5, MBNL1, MBTD1, MECOM, MEF2C, MEIS1, MPPED2, MSI2, MYH10, MYNN, NET1, NFKBIA, NOL8, NRIP1, OGT, PAK1IP1, PAN3, PCGF3, PDE4B, PHF14, PLK2, PPAT, PPP1R12A, PRPF40A, PVR, R3HDM1, RABGAP1L, RBM39, RBM6, RFX3, RFX7, RIF1, RNF13, RNF169, RNF185, RNF216, RRM1, RRP1, RTN4, RUNX3, SDAD1, SEC62, SLC35F5, SLCO4A1, SLF1, SMG7, SORBS1, SPECC1, SPRED2, SREK1, SRL, STAG1, STAT3, STYX, TCF12, TCF4, TGIF2, TGM2, TLK1, TMED2, TMED7, TMEM106B, TMEM40, TNFAIP1, TNIK, TNKS2, TOP1, TPP2, TRIO, TRIP12, UBFD1, UNC13D, USP1, USP45, USP48, VTA1, ZMAT3, ZMYM4
